Paper: PMC11911469
Source: Rummagene, which extracts columns of genes from supplementary tables. Genes are given as human symbols even where the study used another organism, and not in the table's order.

Column: Table1.xlsx-Feuil1-SYMBOL
Genes (155): ABCA12, ABCD1, ABCG8, ACADM, ACER3, AIP, AKT1, ALDH3A2, ALK, AP2S1, AR, ARSA, ARSB, ASAH1, ASAH2, ATRX, B4GALNT1, BAP1, BRAF, CASR, CDC73, CDKN1A, CDKN1B, CDKN2B, CDKN2C, CERKL, CERS1, CERS2, CERS3, CERS4, CERS5, CERS6, CERT1, CLCN5, DAXX, DEGS1, DHCR7, DICER1, DIO1, DIO2, DUOX1, DUOX2, DUOXA1, DUOXA2, EBP, EGLN1, EPAS1, EPHA4, FA2H, FH, FOXE1, GAA, GALC, GALNS, GBA1, GBA2, GCM2, GLA, GLB1, GM2A, GNA11, GNAS, GNPTAB, GNPTG, GNS, GUSB, HABP2, HEXA, HEXB, HGSNAT, IDH1, IDH2, IDS, IDUA, IYD, KCNJ5, KDSR, KIF1B, LAMP2, LIPA, MANBA, MAX, MBTPS1, MDH2, MEN1, MET, MITF, MTOR, NAGLU, NAGPA, NEU1, NF1, NF2, NKX2-1, NKX2-5, NPC1, NPC2, NRAS, PAX8, PBRM1, PEX7, PHLDA3, PHYH, PIK3CA, PKHD1, PNPLA1, PSAP, PTEN, RET, RXRG, SCARB2, SDHA, SDHAF1, SDHAF2, SDHAF3, SDHAF4, SDHB, SDHC, SDHD, SECISBP2, SETD2, SGMS1, SGMS2, SGPL1, SGPP1, SGPP2, SGSH, SLC16A2, SLC25A11, SLC26A4, SLC5A5, SMPD1, SMPD3, SMPD4, SPHK1, SPHK2, SPTLC1, SPTLC2, ST3GAL5, SUMF1, TERT, TG, THRA, THRB, TMEM127, TP53, TPO, TPST2, TSC1, TSC2, TSHR, TTR, UGCG, UGT8, VHL
